Paper: PMC12067614
Source: Rummagene, which extracts columns of genes from supplementary tables. Genes are given as human symbols even where the study used another organism, and not in the table's order.

Column: jop-166-1354-s001.pdf-8-Gene_symbol
Genes (8): KCNA1 KCNS1 NGF NTRK1 P2RX7 SPTLC1 SPTLC2 WNK1

Column: jop-166-1354-s001.pdf-9-GCH1
Genes (20): CACNG2 COMT HCN1 HCN2 HCN3 HCN4 KCNA2 KCNA6 KCNK18 KCNK4 MMP1 NAGLU OPRM1 PRDM12 SCN1A SETDB2 SLC6A4 TNF TRPA1 TRPV1

Column: jop-166-1354-s001.pdf-10-SCN3A
Genes (8): ADRB2 IL10 KCND2 PRKCA SCN2A SCN8A TRPM8 ZSCAN20
